Paper: PMC6657850
Gene lists read by software from the paper's tables and supplementary files (Rummagene). Names were converted to human gene symbols, whatever the organism studied; row order is not kept.

Column: pone.0219698.s019.xls-Sheet1-Unnamed_3; pone.0219698.s019.xls-Sheet1-Unnamed_7
Caption: overview of single variable importance measured with information gain [51] and reliefF [52] see **S4 Table**  The importance of variables for the classifications Normal vs. earlyRA and earlyRA vs. notRAarth; information gain and reliefF is used from weka.(XLS)  Click here for additional data file
Genes (38): CD53, CCR1, SGK1, S100A8, MNDA, RCAN1, GPR65, OSTC, HPSE, GASK1B, PTGFR, LXN, AGA, VSIG4, CSN1S1, SELE, MMP3, POLR1F, CXCL8, CDKN3, CYBB, GLA, GPR85, NPC2, CXCL6, CD180, PRDX4, SAT1, MMP1, GSKIP, FPR3, MARCHF1, STEAP1, CPVL, IL10, CTSK, FCER1G, CHI3L2

Column: pone.0219698.s019.xls-Sheet1-Unnamed_11; pone.0219698.s019.xls-Sheet1-Unnamed_15
Genes (66): MT-ND3, CLUH, ADGRL1, ZSWIM4, BCORL1, LOC107984876, ADAMTSL4, SNPH, CDK18, LZTS1, SELENON, RRBP1, MTCL2, TRPM4, SBF1, COL6A2, SCAF1, BICRA, TBXA2R, BRICD5, MEGF8, MROH1, APC2, KCNT1, TNRC18, ADGRA2, FAM234A, PLEC, CIC, KDM6B, LRFN3, GDAP1L1, CAPN15, SPRN, SPPL2B, ENTREP3, INTS1, MAP1S, CHERP, EVI5L, EMILIN1, PLXNA1, NOTCH3, PRR12, FBXL16, COL6A1, COL18A1, CEP295NL, MED25, RAVER1, MYH9, MAP7D2, KMT2B, LINGO1, SOX18, NHSL3, WIZ, FBXL18, CACNA1H, FAAP100, RAI1, ARHGEF17, MAB21L2, XCR1, FOXK1, CASKIN2
